Paper: PMC9580141
Gene lists read by software from the paper's tables and supplementary files (Rummagene). Names were converted to human gene symbols, whatever the organism studied; row order is not kept.

Column: 13073_2022_1116_MOESM2_ESM.csv--gene_name
Caption: samples (96% hrHPV-pos) at CIN3+ (164 CIN3/AIS and 6 invasive cancers) as cases and **2**  Additional file 2. The top 5,000 differentially methylated CpGs
Genes (2333): TBC1D8, C16orf96, THRSP, CSK, MTCL1, ROR1, PTPN3, ATP11A, SERTM1, SOCS6, SNU13, ZNF844, DHX35, KALRN, EIF4ENIF1, AFTPH, SCLT1, SPAG16, SBF2, WDR64, KLRC4-KLRK1, IDI1, GPC6, CLDN16, TULP1, GDPD1, TSEN2, FHIP1A, ABCC2, FAM216A, COP1, SNX25, STRIP1, TSPAN9, ZNF480, MANBAL, METAP1, MAMSTR, HSD17B7, CMKLR2, COQ8B, TEKT2, ITGBL1, UIMC1, DSG3, STX3, SHANK2, FER, NDST1, LEPROT, C2orf69, MTUS2, PNPLA7, SOX11, FNDC3B, GJD2, OTUD5, SLC20A2, ZDHHC14, NKAIN2, TTC21B, ROBO1, MTMR10, CUEDC1, SHISA5, NLRC4, TNFRSF12A, TEX9, ASAP2, ENTPD1, ZNF165, TENM4, TCERG1, CHMP6, CHD8, MOB3B, KRT72, OLFML2A, PIK3R3, LRRK2, PLCL2, RBPMS, ARSG, UPF3B, TTYH3, CBLN4, NREP, THSD4, SLITRK5, SLC39A10, PDXK, NAV1, RBFOX1, LRRC17, SLC26A7, FAM47E, REC8, DCTN4, BCAS1, FHIT, SSU72, GPATCH2, RNF125, TRAK1, ESR1, RAD51B, RBL1, MTMR9, IRAK3, METTL5, H2BC1, SIRT2, KIAA1328, CDYL2, GRAMD1C, UBA2, FANK1, GCLC, ZNF536, FCER1G, BNC2, ANKH, PHACTR4, TEN1, CLIC6, SERPINB9, C21orf91, REV3L, WWC2, PERP, AGBL1, DCLK1, PKMYT1, PPM1E, GRHL2, PPP6R3, ARID5B, CGNL1, VRK2, SLC23A2, RTF2, LMTK1, SPART, BRWD1, FAM171A2, UBE2W, GRIP1, MESD, PARN, RERE, ATP6AP2, AMBRA1, RBM12B, ZNF431, IRX1, C12orf56, UGT2B15, GGPS1, PSAP, PNPLA8, SEC16A, GRIK3, MSI2, GRID1, PPP1CB, TP63, TRIM15, HIVEP3, EIF3H, PHACTR1, PIK3CG, STN1, COX6A2, RMDN1, ARK2N, NUP133, PLD3, POLR2A, CRYBA1, MTA1, TCF4, LIMA1, FAM32A, CHODL, CAV3, NF1, CINP, ZFAND2B, HNRNPF, CALD1, DYNC1I1, SIPA1L1, TESMIN, CHI3L2, ABHD3, SH3BP5L, CHP1, NRXN3, GPR6, AUTS2, HAPSTR1, ITSN1, CCNY, SEC23A, MMADHC, GYPC, GET4, IKBKB, VCPIP1, SIN3B, KCNJ15, GALNS, VANGL1, CAPN2, TPRG1, TFF1, SPDYA, CFAP52, TVP23A, ADAMTSL1, ZNF529, LDAF1, RMND1, NDUFS4, NPTN, TWIST1, SELENOM, PHAF1, ATG7, RILPL1, TCEANC2, EYA4, DIXDC1, TPD52L1, FAM78B, NSF, CNOT12, SGK1, PAX2, ZC3H11A, ABHD2, BAZ2B, GALC, MED17, POMT2, FCGR2A, CTNND2, PMP2, RGS14, L1TD1, SSH2, COBLL1, LVRN, CARF, MAST4, CSNK1G3, TAPT1, AFAP1L1, GLTP, MYO9A, KMT2C, ZFP64, MYO10, POLK, AMDHD2, SCRN1, RTL4, DNAAF8, SMAD1, CRB2, CNTNAP2, SPINK7, SSBP3, NPL, PTPRN2, TEAD1, MSRA, ADCY8, CARD14, HOXB7, ARMC2, GAN, ZNF85, EXT2, PHETA1, OR8J1, ELP6, PURG, OLFML1, ALG9, BARX2, MAP3K13, NDUFS2, MCF2L2, FOXF2, STOX2, CUL3, CYTH1, PAK6, CXCL12, USP17L8, DYNC2I1, ANKFY1, LEF1, DRD5, MYADML2, SMIM19, CCDC40, PGR, ITGB5, PPT1, DSTN, BCAR3, PLTP, ULK4, SRGAP2, GLT1D1, ADRA1A, SPRR2D, HSPB8, FHOD1, NECTIN4, TBXT, HOXB3, ME3, KCNH5, ZNF177, TOPBP1, CLCNKA, AGPAT5, SMAP1, CECR2, DIO1, SOX17, DIP2B, KCNK13, HDAC4, PRR30, COG7, STX11, HACD2, SORBS1, FA2H, METTL8, NBEA, CRIM1, NUP160, EFNB2, CHL1, ZNF280D, ASAP3, PDCD1LG2, NPY2R, CRACDL, GALNTL6, C1QTNF4, HIPK2, EPAS1, TET3, SLC14A1, HLA-DMA, GPRC5C, ZNF573, LMF1, HSF2, TMEM150B, AKAP19, ZBTB39, MUC15, NRM, MAGI2, MALT1, AIM2, FOXB2, ZNF28, HOXA4, LSG1, TEC, NSMCE4A, DLGAP4, NPY1R, USP43, SNX29, PLEKHM3, ANKRD50, GREB1, C2CD3, RGS6, IGHMBP2, ACER3, FILIP1L, PTPN12, TANGO6, CFAP210, PLBD2, METAP2, CACNA2D2, LILRB3, FBXO48, UBE2V2, ARHGAP26, SP100, ZC3H11D, SGCE, ABHD12, MTSS1, DNAAF5, EHBP1, METTL22, HCN1, VPS52, ENOX1, VAPA, FAAP20, GRAMD2B, SCRG1, RMI1, TNNI2, SIAH2, MAPKAPK5, ACSBG1, ANKDD1B, USP28, PHLDB1, CBX5, PTK2B, KRTAP4-1, CACNA2D4, PM20D1, ZFP91, PITPNM2, SMAP2, S100A14, GPC5, EDA, IL1RAP, PRKAR2A, CDH5, AEBP2, CCDC122, DNAJC11, BCOR, ARID3C, GNE, FBXO42, RDH11, RGS5, MCTP1, DNM2, SLC2A14, CPVL, ABHD5, MAP4K4, TBC1D9B, GPR180, ZNF532, AOPEP, ZFAND3, ZP3, ETFB, HECW1, NAP1L1, ZNF655, DCUN1D3, SLC15A2, PHGDH, ESRRG, NAA15, CLOCK, KIAA1217, SRGAP3, TAS2R19, KDM6A, UBAP1, PSMD8, NPTX2, SPACDR, CPS1, TBC1D19, GKN1, ZMPSTE24, KRI1, FGL2, TDP1, ERCC6L2, MAP2K6, CCDC18, PENK, SPTB, TBX20, INPPL1, TBC1D15, SHANK1, SNRPN, VANGL2, SUFU, ZNF257, TGM3, GALNT15, ARHGEF37, ARHGEF10, ZNF311, MECOM, ARRB2, OGN, VSTM2A, CTTNBP2NL, HEXB, METTL16, SSTR1, POGLUT1, SCRT1, ZNF628, GRHL1, ABR, DNMT1, C12orf76, MTF1, NNT, ADGRA1, DST, GJB2, KCNQ5, TAX1BP1, CARS1, LRRFIP1, ATF7IP, TTLL6, PLPPR2, AVEN, WDFY3, MYRIP, SLC7A11, PPP1R11, LRRIQ1, CSGALNACT1, RASA3, ARHGAP10, CAB39L, CSNK2B, AFAP1, SH3PXD2B, SLC24A3, IL36RN, JMJD1C, RTTN, CD300LD, DNAJC17, GRIN2A, ZNF492, GABRG2, SYNPR, FAM135A, CAMTA1, RAI14, AVPR1A, TGM7, THADA, ZNF623, CHD1, ADGRF5, ZHX2, CTXN3, HIP1, RBFOX2, ABCC1, KCNA3, RAD18, WWC1, ARID1B, ZNF705A, IREB2, OPA1, SMAD2, COL22A1, TCEAL8, EHD1, PCDH9, TMEM132B, PLPPR3, ARPC2, SIPA1L3, BDNF, PIGU, SNAP91, SQSTM1, MAPT, ACAD11, TJP1, TECTA, ITGB6, MACROD2, HDC, PKD2, C1orf21, SLC38A1, SLC1A5, SRBD1, ABCG1, PLEKHH1, AP1B1, ADAMTSL3, CHCHD6, UVRAG, EMB, PLK4, MKNK2, TNN, MAP4, KIF25, WNK1, KLF3, ZFP36, ST7L, CYP4F12, USP10, SGMS2, ASIC2, SPRY1, KIFC3, NGLY1, RIMS2, RPL32, CPNE4, CEP85L, NEDD4L, FAM9A, BAP1, PRKRA, LILRA3, HTR1A, CDH18, BCAN, CCKAR, ART3, PCGF6, CDH1, YIPF1, GABRG3, GLG1, PARL, NSFL1C, RAPGEF2, NAV2, SENP7, OR1A1, OR10K1, AHDC1, HNRNPM, TBC1D1, KARS1, CHRNA7, CAPN13, ARHGEF12, PAMR1, CNOT1, RPGRIP1, CRLF3, DAZL, PCDHA1, MRGBP, OR1A2, IGF2BP2, RPS9, TSBP1, TMIGD3, NCAPH2, P2RY2, SACK1A, NDUFB9, ESYT2, SMOC2, CFAP46, ZFYVE21, NELL1, NDST2, SH3RF3, MCU, RSRC2, NFIB, RSU1, ACACA, ABCA12, PMM2, DUSP10, RBPJL, HMGXB3, ZFP36L1, ZNF664, TBL1XR1, CFAP61, OGA, FAM193A, THSD7B, FNDC3A, PINX1, EMC2, TADA2A, ADAM23, INPP5F, SERPINB11, GRM1, KLF9, OAS1, SYK, FARS2, PDK2, RPAP3, LAPTM4A, YAE1, TSNARE1, OAZ1, HBP1, ANTXR1, OVGP1, WDR45B, TNPO1, SPARCL1, MEP1A, COMMD3, SVIL, CLIP4, ICE2, PCNA, PITPNC1, ATXN2, RAPGEF4, COL4A3, PHYHIP, TPD52, AFF1, BRCA2, ERF, ADAM9, JRK, PPARD, HOXA5, CHID1, ZSWIM6, PLGRKT, BTN2A2, SLC10A6, POC1A, SYTL2, KCNC1, KIF13B, ZNF747, SHC4, JMJD6, MLLT6, HSF2BP, PSEN1, CRYAB, ZNF276, ZNF12, CLTC, NTN1, POR, PALLD, NOS1AP, RELL1, PCP2, WDR59, FXYD5, SLC17A2, SOX7, ZNF582, MEF2C, GATA3, KCNA4, EFNA5, SBSN, RPGRIP1L, ZNF418, BUB1B, AP4E1, GYG1, PACSIN2, MAML1, HIPK3, CFAP77, CCAR2, ZNF423, NME9, RABGAP1, NCEH1, NPM1, GLIPR2, GUK1, IFFO1, PCDHB13, FERMT3, RBM47, UXT, NETO1, TMPRSS13, TMEM132E, KCTD19, LOXL2, CPM, PTK2, NOVA1, ADAMTS5, INSC, SDC1, EPN2, INO80, DDR2, HHLA2, ASPH, PPT2, RPS6KA2, RAB37, HMG20A, AMN1, TLK1, NRXN1, RNFT2, CRYM, KIAA1755, PTPN23, YTHDF3, DPP6, SESN3, BCL2L1, FERMT2, SCIN, CACNG8, SLC37A2, ADD1, NUTF2, ITPR2, ST6GAL2, URGCP, SLC4A7, AIF1, RBM33, BDH2, TNRC6B, MRPS27, RFT1, ASAP1, FSCB, IKZF3, PRRC2A, ATP8A2, PHF21A, NCOR2, MAP1B, SRD5A2, NR5A2, TRIQK, FSIP1, LARP1, TGFBR3, SLITRK3, STIP1, UBC, PCDH8, RASSF5, CAMK2A, CUL1, MYO7B, FNIP2, CHD9, VSNL1, CEP295, SPATA9, WDR33, EBF1, EML2, BRAF, UNC5D, GRIP2, GLS, PIGA, CSTPP1, PTPRC, MARCO, PLEC, RAPGEF5, ZSCAN31, MTMR14, MAP2K3, CTNNAL1, ZFYVE9, COIL, ACBD5, HRNR, TMPRSS11B, CBLN2, CDC123, MICAL3, ARFGEF1, ATP8B4, SUN1, CYFIP1, NLK, LDLRAD4, GALR1, MEIS2, OSBP2, ZNF117, TRIB3, AHR, MDGA2, LPAR6, RALYL, SDF4, SLC44A2, AFG3L2, HNRNPD, BAG3, NRP1, PUS10, GID4, LEO1, CDC42BPB, TENT4B, WDR62, CTBP1, HEG1, LMX1A, RCBTB2, SLC26A2, ZNF200, AKR7A3, HPS5, ZNF639, GLIS3, GIT2, MGLL, DPYSL3, DNAJA1, FBLN2, GTF3A, PIEZO2, PARP11, CELF2, PSMA1, VPS37C, OLIG2, TACC2, SEMA4D, NELFA, TBC1D14, CCL20, SLC35A2, CAMSAP1, GALNT10, APLF, UBR2, HAL, TANC1, IRF9, SLC35D2, TAF4B, CD200R1L, SRSF4, ILKAP, GRB14, ACAP2, XPO6, CWF19L1, PAPSS1, RALGAPA2, FOXP2, WRAP73, DRC11, MEGF10, SLC37A1, PRR5, KRT7, UBP1, SPRR1B, TNRC6C, EXOC2, MKLN1, TPP2, ARHGEF7, NUS1, KCNA6, PEX10, RIN3, CHD2, OR52N2, MAD1L1, FMN1, TNRC6A, ASPG, SETBP1, PRSS54, NDUFA10, ENTREP2, PDLIM1, PRDM2, CENPA, DOCK8, ATP8B2, GTF3C6, ZNF75D, LTA4H, PRRX1, FAM131B, MEAK7, TLR5, PSORS1C1, COL28A1, PABPC5, HP, SEMA3C, MAGT1, ST7, BRI3BP, TGIF1, GSK3B, ANO3, HSF5, STK17A, ZNF516, B3GALT5, SYTL3, SHC3, ERCC3, STAM2, E2F8, HLCS, LHFPL4, TTC1, JARID2, C5AR2, TTR, TTC19, SNX27, DYNC1H1, CMSS1, SLC25A17, WDR25, SORCS1, GDPD3, MGAT4C, SET, RNLS, DENND5B, RTN4, SGF29, CALB2, HIC1, LCOR, NCKAP1L, KIAA0586, DNAJB1, SCD5, APOM, TNS1, PLCB4, DOCK2, NFATC4, FUT9, FUBP1, NUDT3, SLC24A4, ANXA11, IRAK4, LHX8, DUSP22, CSMD2, RTN4IP1, LSAMP, SORBS2, TBC1D22A, KCNJ4, CLVS2, MAPK10, PDE4D, RETREG1, HSPA13, MPHOSPH9, EHMT2, YTHDC1, CSRP1, HVCN1, NPHP4, MYO5A, RRAGC, WDR17, ZCCHC10, DOCK7, CATIP, PARD3B, BTC, FEZ2, RSBN1L, MYT1L, BIRC6, ING2, AGBL4, KCNMB2, STMN1, PAQR8, FAM53B, SMCR8, ARL2BP, STK24, MIEN1, BRIX1, ATP1B3, FOXJ3, ULK1, IGDCC4, PLD1, PRKRIP1, EEF1AKMT1, PRPF3, C9orf57, PANK3, LIG4, SLC26A11, INTS13, HOXC4, SCYL2, SIRAL2, ANXA10, MPZL1, LYST, IL20RA, GRID2, GIMAP1, SHLD1, NAV3, SPATA46, SEC11A, TMC1, ADCYAP1, PPHLN1, ADAMTS16, CHGA, PTGDR, POLR3A, KCNAB1, ZNF324, MYO1B, ACTL6B, NID2, PAPPA2, KCNIP4, CDH2, NDFIP2, NCAPD2, GET1, C2orf80, SH2D4A, DNASE1L3, TRIP4, PTPN9, ZNF557, SYT1, NEUROD4, TTC6, TRIM4, PCDH15, MAP2K4, ERI3, HAMP, IFRD1, MYH10, TRUB2, PALS1, ZMYND15, GABRB1, PPP2R1A, PPARA, SELENOK, APELA, SLC66A2, ELL2, DIP2C, MAP3K9, COMMD1, EFCAB14, ZC3H7A, MTMR3, R3HDM2, BAG6, RASSF6, TIAM1, RMDN3, AKAP11, TTN, HDLBP, DGKI, RGL1, ARHGEF3, PDZD2, IMPA2, TRIM43, DPP4, SGMS1, TMOD3, DHCR24, SPMIP2, MBP, CLPB, GRIK1, NLE1, LRRC63, SYN3, DOT1L, RNF103-CHMP3, TMEM70, TCF7L2, ETV6, GALM, TTBK2, RAB40C, CYP51A1, ATG12, NUP188, DLG2, GRIN3A, LDHD, PTPRD, APPBP2, ADAMTS20, KCTD1, AEBP1, ANKRD36, EGLN1, CRCT1, MYO1E, CTSV, SLITRK1, KCNN2, INPP4B, CYP7B1, TBX5, CTCF, CBFA2T2, EMSY, COX6B1, RPS6KA5, ADGRE5, TRPC6, CCNB1IP1, MATN2, TDRD3, FER1L6, UHRF1, CFAP299, CACNA1B, CENATAC, PRPF6, RAB43, CCNL1, WWTR1, ST18, TRMT10C, H3-4, PAGR1, RCOR1, POU3F3, HTN1, C1orf198, SKP1, GNPNAT1, ADIPOQ, SOCS5, KCNK12, SLC22A2, FAM149B1, HSBP1L1, VPS54, PDE4B, ZNF860, ZNF18, SLC4A8, KCNH8, TEX55, CNOT11, BMP5, CACNA2D3, CERS3, ARCN1, MCEE, CSRNP1, INTS6, SAMD12, LHFPL3, TSHZ2, TMEM108, CTSS, UPK3B, ELOVL5, DTWD2, OSBPL9, NUBP1, SERGEF, ACTR3C, PRKD2, EHD3, CSMD1, ANK2, ADORA2B, DPYD, ZBTB25, CDC42BPA, TRIO, ANKRD22, ARSB, PPP1R12B, ECI1, SULT1C4, SEMA5A, CLVS1, MPC1, APP, LSP1, GHR, ADAMTS12, PLCXD2, BLOC1S5, EVA1C, VAC14, TMEM214, HSPA5, ZNF292, H3C11, TRIM5, PCBP2, EML6, KRT28, GATB, YAF2, RMDN2, SYNPO2, DCLRE1A, GSAP, CCDC83, UPF2, RIOX2, PPAN-P2RY11, PLBD1, SHROOM3, RNF19B, IRX2, PRKCB, FGF12, PPP1R12A, OXR1, MRI1, NINJ2, ELAVL4, INVS, FGFRL1, TXNDC17, ZFAND6, SLC7A8, TTI2, CHSY3, AGK, GHITM, TMEM161B, RGMB, UPK1B, NADSYN1, POC5, MRE11, DEMA1, COL19A1, NPAS3, ACOT7, CPE, ACSL3, PTPRE, SNX9, TBC1D9, CDIN1, PRDM14, PRKCH, SIK3, CARD16, USP13, ZC3H8, TOP2B, LEKR1, CD3E, AP1G1, CYP27A1, ST6GALNAC3, CELF4, DCN, SYNJ2BP-COX16, ASCL4, CARM1, CORO1C, JPH3, NLGN1, ECPAS, CEP112, NEB, TYW2, RAP1GAP2, ZNF383, TAC1, CD1A, TBC1D4, AIG1, SLC9A8, CTNNA2, GNB4, ZNF773, DDX31, PHF20, TMEM131, DSP, ATF7, INSL5, P3H2, OSMR, PGLS, SBDS, COL27A1, PRKG1, MRPL54, ITCH, POU2F1, CATSPERB, RTKN2, GNG12, CHLSN, ARHGEF28, PDE1C, IFT140, TBX1, RAB15, HMCES, LRRC27, ZNF251, TLCD3A, LYG1, LARP7, ZBTB7B, OTULINL, CHSY1, NFKB2, LPP, WASF2, NFAT5, RANBP9, L3MBTL1, DENND1A, SLCO3A1, AMOTL1, CCDC25, SLFN12, EFCAB5, RYR2, RERG, LPCAT2, MAML3, SULT1B1, STK39, OAZ3, GTF2F2, WBP1L, UTRN, ASCC3, GJC1, SLMAP, RPS8, PPP1R26, SORCS3, NKX2-6, MYLK, USP9X, ARAP3, TSPYL5, BTBD7, RIMS3, AKR1B1, EPHB1, OR4S1, ZNF135, BIN2, REEP3, ZSCAN1, RPA3, PTN, RFFL, FBXO22, MS4A15, IQSEC1, KLC4, STARD10, PPP2R5C, ANKLE2, IL36R, PIN4, HTATIP2, MAF, TFDP2, LAP3, FNDC1, PACS1, NLN, VCL, GAS7, SUCNR1, UBLCP1, SIX6, UMAD1, NXPH2, FRYL, HOXA3, TNFSF8, FCRLA, PGM1, LDLRAP1, FYN, ZDHHC13, MUL1, CUBN, TEX2, RCOR3, HSD11B1, PKP1, TSFM, PDIA5, TRAPPC11, NPAS4, CRYBG2, PRKAG2, MCOLN3, ATG10, HSPA1L, NAP1L4, DIS3L2, ACKR3, MAGI1, WDR74, POLE2, SELENOI, CNTNAP5, TRIM39, PTPN11, PLEKHA5, ACTA2, ZNF438, CLEC12A, STX7, DSE, DNAAF9, RUNX1, METRNL, GNB3, SP2, SLC6A2, CDK17, PHLPP2, ETFA, MYH15, TFG, PDGFRB, TMEM11, COA1, TNFSF11, OSBPL6, HADH, MAN2A1, GCSAM, FOXK2, GABBR2, MLKL, ANKRD11, NAGLU, MIOS, CAPZB, PGBD2, ITPKC, NAPG, MPRIP, RGS7, ABI1, NIN, MTUS1, TMEM165, PPIE, WDR20, MST1R, NEDD1, HNRNPK, TMEM135, EPS8, ADGRL2, PRICKLE1, R3HDML, PICALM, UXS1, ANKS1A, VGLL4, SLC7A14, GAB1, EIF2AK2, ZNRF1, ZBTB22, NDUFAB1, PXN, CTNNBL1, DEXI, SNX30, KIF26A, TRIM27, MAP3K7CL, SPAG6, THG1L, DPYSL4, ZNF382, ACAN, SLC22A15, S100A16, TCERG1L, SHOX2, ZFYVE16, PTPN1, ATP5MF, ADAD1, AADACL2, SIGLEC11, MTMR6, MIB1, KANK1, CAPN10, CCL28, ZYG11A, FAM184A, SRPK1, FGFR2, SLC32A1, FUT6, MYO1H, STARD13, GNB1, NBPF8, SPRED2, DMRTA2, ABCA8, STIM1, FIGN, DENND3, ATP2A2, SLC44A1, OCA2, TASOR2, PIK3R5, MCCC1, UTP6, CA10, SLC22A23, DUSP16, CSMD3, PPP1R8, ARHGAP15, ZBTB8B, PRKN, GAREM1, SERP1, HOPX, TRH, CELSR1, EFCAB7, VPS72, SPDYE4, ADCY6, SRGAP1, HAS1, PAK2, RIC3, PATE2, GSX1, TMEM243, IMPACT, LTBP1, MRPS18A, ZNF106, FAM180A, NFIL3, PPFIBP1, HLA-DMB, WDR49, TLR3, EGR3, OCEL1, MTCH1, VOPP1, MIA2, ASH1L, SWAP70, XPO7, ATP5F1A, FAIM, TAS1R1, FRMD4A, ZNF385A, LRRC4C, VTI1A, STRADA, MCM10, RFTN2, JAK1, PACSIN1, PPRC1, GRK5, HOOK1, DLGAP2, NUP107, KIAA2012, FZD3, BUB1, AKT2, EHF, VCF2, STYXL1, GFPT1, WDR76, SDK2, NFIA, NCS1, EGFR, EXOC5, ARMH4, TIPE3, DNAJC4, CREB3L2, REEP1, AURKB, GLRX5, AFAP1L2, FN1, ZNF662, GPR19, SEMA6A, C1orf94, ELMO1, BRINP3, VPS13B, TRERF1, CARD11, HTRA1, PGBD1, TNFRSF8, TMEM45B, OR14A16, PPP1R3C, MSH2, RNF141, SEMA6D, NFYC, EXT1, TRPS1, RCSD1, FZD6, GLCCI1, MLC1, TMEM87B, PRG2, RASGRF2, VTCN1, GBP3, VMA21, TRIM26, KRT78, HTR7, CELF1, FPR3, PDLIM7, UGCG, GFOD1, ZFYVE26, MYO3B, HTR4, DDX59, DPP10, RBPJ, UGT3A1, SLC39A11, TMEM8B, FANCC, ZCCHC24, UST, BCL11B, GMFB, RIPOR2, C1QTNF9, WDR70, PPP2R3A, DEAF1, FGGY, DAP, KCNV1, TACC1, SLC6A15, NFIX, GAD1, OPRM1, ASB4, UNC80, CIMIP2A, SH3GLB1, ABHD11, UFC1, TRDMT1, SLC30A6, BACH2, RBM20, HEPHL1, SCHIP1, ANGPT2, ITPRID2, RCAN1, NCALD, DOCK9, COX16, ATXN10, CEACAM3, C7orf57, ZNF462, CDK13, CUX1, HELB, SMAD5, BBOF1, OPCML, ABCA1, ZNF638, ARRB1, EXOC6B, ANKRD62, TRIM29, QPCT, MAPK8, ZNF146, CPA5, POFUT3, RORA, CAMK4, PLS1, XPC, SNTB2, ARHGEF4, TIMM8A, PRKAB1, ZBTB49, UGT1A10, GCOM1, MTERF2, FRMD6, PIK3C2A, AKAP6, RASAL2, MED13L, ABCB4, EXOSC9, SERPINB6, COX7B, SLC22A5, UVSSA, BRD1, MYOF, CRADD, SLC36A3, FIBCD1, KIAA0232, SPIRE1, CXADR, CCNA2, CROT, GPRASP2, C1D, ERBB3, SYT14, ATP10A, F13B, SOD2, MAML2, AK7, GNAI1, CFH, TMEM232, KLF4, ZZZ3, EPB41L2, TNR, AACS, BOC, RPF1, SKAP2, HOXD9, ACTG1, TNIP2, LTBR, CTSB, KPNA2, ALPK2, HIVEP2, DROSHA, BCAS3, RABGAP1L, CIRSR, BARHL2, PTPRJ, HHEX, SGCD, CFAP44, SLC25A33, ABHD6, ANKRD45, HEATR4, DYRK2, GPR26, MCMBP, ZC2HC1A, ZNF410, GLYCTK, TAF1C, KIDINS220, NTM, ERGIC1, GEM, CLIP1, MYO5B, PIK3AP1, WIPF1, RB1CC1, LRRC8D, MMP27, LDLRAD3, PREP, WDR55, ZXDC, PTPDC1, ITGAM, PBX1, SLC2A5, LCP2, AJAP1, LMO3, LIMK2, GALNT17, RASSF2, AK9, SRSF8, CCDC88B, SHANK3, SDR9C7, MRPL48, TFB1M, UTP25, LEPROTL1, MACF1, LAMA5, ZNF429, PIGT, CACNA2D1, FAM194C, DOCK10, C18orf32, NEFM, DDX10, MPP4, PRKDC, JPT1, PAX1, DAAM1, CHD7, CDK2AP1, SYNE2, STK10, DOCK4, HS2ST1, MPP7, EIF2S1, ZC3H12C, SEL1L, SLC5A8, POLR3G, CEACAM21, FBXL7, ZIC1, TBC1D16, SH3PXD2A, CEP170B, STAG1, LMBR1, RFTN1, HP1BP3, TFIP11, RAB6A, KRTAP27-1, AGT, TMEM132C, NEK10, SDCCAG8, CCN2, CBLN1, TOM1L2, PANK2, CDK9, SACK1H, DNAH7, EYA2, IFITM5, SLC25A25, BRINP2, TENM2, NDUFB3, FOXN1, KLHL2, LAMA3, FOXP1, SOX1, CCDC59, ATXN1, NT5E, OR52H1, NINL, NR3C1, GNA12, SMIM14, NKX2-1, PRKCZ, UCHL3, SHISA9, GOLGB1, OPA3, STAT5B, DUOX1, GABRB3, OSBPL8, MSL1, WWOX, AGPAT3, LIPN, MMP21, NXPH1, TMCC1, DCAF5, TGM5, ERP44, ZNF486, CCDC47, NIT2, TMEM132D, TRPM2, ZP4, CDKL3, CUTC, SLC38A2, PRDX6, RING1, VGLL2, EYA3, GPR149, GARRE1, UBE4B, TRAPPC8, DHODH, CCDC6, TLN2, DOK6, ARHGAP25, TPST1, OR13C3, KDM7A, PXT1, TAFA5, PLEKHG1, STXBP5L, MSL2, MSC, DDX24, TTC9, SREBF1, FOXI1, PDE7A, BLNK, OR2L13, GEN1, DGKE, CASC3, CDH8, SLC17A8, LMTK2, CDH12, MAPKAP1, TMEM245, NXN, CASP4, MIPOL1, GRHL3, NRG3, BCL11A, ATP2C2, EIF4G1, ANXA13, RNF144A, ADGRL4, TBX3, ABCA5, RNF157, OBI1, ALG14, CDH13, SLC12A7, NOD2, LTBP3, FAM131A, ZNF148, PPP2R5E, GRM4, LRRC8C, MCC, UTP18, SPSB4, STAP2, PGF, ZSCAN18, NAPEPLD, EFHD2, RNF39, CMIP, TBCD, GMPR, PTDSS2, SUGCT, CDK3, DAAM2, GABRA2, CD109, MOB1A, STIL, KLHL1, KIAA0319L, MICB, FAABTP, SPIDR, SIGIRR, ALPK1, HLA-E, ARAP1, KCTD2, SPICE1, ZFPM2, MTFR2, CSAD, SKIC8, NCK1, CDH4, HECTD1, AIF1L, S100A7A, ANO6, SYNPO2L, OTX2, PLA2G4A, TNFAIP8, BMPR1B, CARD19, RAB4A, SOX8, XYLT1, PKM, SEC61A2, CD22, IL12B, TTC12, KYNU, XRN2, MBOAT2, NRDC, POMK, CDC26, ACSF3, CRISP1, PACC1, FOXO3, SPATC1, NEBL, LST1, SEL1L2, MMP16, FSTL4, XXYLT1, SCMH1, GRB2, IPCEF1, PRNP, UBIAD1, SCG3, NGEF, COL8A1, RAB7A, KIAA1958, CADM2, PMF1, ARFGAP2, CHRM3, AGRN, USP11, STXBP1, ZNF835, RRP1, HUWE1, TDRD5, RNPS1, CYP2E1, SLC25A28, ZNF784, PRIMPOL, CDK7, ZC3H6, ANAPC7, KRT2, ITPR1, TBL3, AKR1B15, SMYD3, FMN2, ERICH1, ZNF415, ENAH, PLCB1, CLCN5, SMUG1, KCNIP3, SLC12A6, MMP19, PLAC9, NPSR1, KCNJ2, MRPS28, PPIL3, TP53RK, MINK1, TMEM185B, PATE4, MAP4K2, ZBTB9, USP32, HLA-DQB1, ZNF583, TAFA4, FAM135B, PUM1, SHOC2, C16orf46, SACK1C, CRY2, SCARB1, WFDC11, CREM, PAFAH1B1, LMO4, STK4, BHMT, SMAD6, SMPDL3A, NIF3L1, DYNC2I2, BTBD9, RUNX3, HMGCS1, TRIM6-TRIM34, TAOK3, DSC3, PCNX2, SCT, COL23A1, TFAP2D, CCDC13, SMG6, KYAT1, KHDRBS2, DLGAP1, FGF1, CAND2, LYPLAL1, LMAN2L, KLRG2, JUP, NOL6, NET1, GLI3, RPS6KA1, KRT39, COL4A2, PRORP, PARD3, CCDC51, ADSS1, PACRG, FBRSL1, FCHO2, PDE7B, UROS, ZNF384, GCNT1, VPS53, RNF19A, CLEC14A, EPB41L3, PAX8, LRP1B, CACNA1D, KLK10, FAF1, VAV3, KIAA0930, DPEP2, PPA2, NCOA2, NAALADL2, VSTM2B, ZIC4, TTLL5, ABTB3, PARVB, SLC9A9, CMAS, ASB5, ATOSB, CD47, KCNC2, ACTN2
